Paper: PMC11192733
Source: Rummagene, which extracts columns of genes from supplementary tables. Genes are given as human symbols even where the study used another organism, and not in the table's order.

Column: 41598_2024_65248_MOESM2_ESM.xlsx-B_-_Mayo_TCX_250_genes-Unnamed_1
Genes (251): SIRT1, IL36A, UGT1A1, CSF2, SELE, NFKBID, TRAF2, ALOX12, IL18BP, ALOX5AP, IL15, IL18, TGFB1, GGTA1, GSK3B, VCAM1, CLEC2B, LAG3, SUMO1, IL6R, IL10RA, CSF3R, IRAK4, CEBPB, MAPK1, TMEM119, IL1R1, IL11, ABCA7, EPHA1, FAS, EMP1, ROCK2, CCR5, EP300, IL7, IL21R, IL1A, IL6, PLA2G4A, IL32, SOD1, IL10, CLU, SERPINA3, IL23R, RELA, SLC24A4, JAK1, CCL11, CASP1, IL16, GDNF, ABCA1, IL6ST, S100A10, IL1RAPL2, PLAUR, LTA4H, PICALM, TRAF3, ICAM1, PBXIP1, CX3CR1, IL22RA1, PPARG, GLI3, PTEN, NOS2, MYD88, IL38, EBI3, BCL3, ANXA1, RFX4, CD33, TGFBR1, RPS6KA5, TNFRSF1B, MARCHF3, NFKBIA, TRIM22, IKBKG, LRP1, C3, TOLLIP, FOS, IL5, TRAF1, IL2RA, TGFA, CD68, FADD, IL11RA, IL27, RELB, MAP1LC3A, PTGS2, IL36G, AIM2, IL13, APOE, PRKCD, IL4, IKBKE, IL13RA1, TRAF6, MAP3K7, IL15RA, BIN1, ID1, NKAP, IL37, NGF, MAPT, SERPING1, IL36B, SPI1, IRAK1, STAT3, CREB1, SUMO3, IKBKB, TNFAIP3, C5AR2, CXCR4, IL34, CD44, JAK3, NR3C1, LTB4R, IL17A, STAT5B, IL9R, CRP, IL1RAP, SORL1, P2RX7, NFKBIB, TNIP3, SLC1A2, IL4R, PDGFRA, GFAP, HDAC2, P2RY8, FGFR3, NFKB2, FKBP5, IL36RN, MAPK8, SQSTM1, IL7R, IL1RN, TNFRSF10B, IFNG, SMAD3, CXCL8, IL2, PTPRC, CD163, ALDH1L1, TREM2, IL1R2, CREBBP, MFGE8, IL12RB2, IL23A, IL21, HLA-DRB1, PDGFRB, MOG, S100B, TNFRSF1A, CXCL1, PLAU, NKRF, CCL2, PTAFR, IL12RB1, NFKBIE, CSF1, NLRP2, IL12B, IL2RG, FCER2, FOXP3, CD14, NFKBIZ, MAPK3, STAT6, TLR2, IL36R, ALOX15, IL18RAP, ALOX5, SUMO2, TIRAP, REL, CD36, GAPDH, BDNF, IL2RB, JAK2, MMP9, SIGIRR, CD40, IL5RA, NFKB1, IL3, SOCS3, IL25, CD2AP, TLR4, IL1B, PAFAH2, AMIGO2, TOM1, BDKRB1, TRAF5, CSF1R, CCR2, PSMB8, MAPK14, CD109, CHUK, HLA-E, FZD2, P2RX1, CSF2RB, SMAD7, SIRT6, JUNB, IL12A, C5AR1, VEGFA, ITGAM, MTOR, IL33R, SLC1A3, MAPK11, NLRP3, IL18R1, TNF, STEAP4, CR1, AXL, TYROBP, TANK, APP, IL33

Column: 41598_2024_65248_MOESM2_ESM.xlsx-B_-_Mayo_TCX_250_genes-Unnamed_166
Genes (192): BIN1, TGFBR1, APOE, ID1, MAPK14, TIRAP, FCER2, CXCL8, TMEM119, AMIGO2, PLAU, IL22RA1, PBXIP1, ALDH1L1, CLU, PTEN, TNFAIP3, S100A10, SOCS3, TNFRSF10B, IFNG, CCL2, NKRF, PLAUR, IL34, CD2AP, EBI3, MMP9, JAK2, ABCA7, VEGFA, TLR2, GLI3, RFX4, NGF, PTGS2, AXL, TOM1, TRAF3, IL1R1, FOS, CR1, CD40, FZD2, IL18RAP, IL7R, CASP1, IL1RAP, MAPT, STEAP4, IL37, C3, IL5RA, C5AR1, TGFB1, IL38, IL36G, JUNB, SMAD3, HLA-E, FOXP3, NR3C1, SIGIRR, IL4, IRAK1, APP, PTAFR, SUMO2, IL3, EMP1, HDAC2, IL21R, TRAF1, SLC1A2, IL33, IL23A, TRAF6, CD36, HLA-DRB1, SERPING1, BDNF, VCAM1, CSF2RB, IL6R, LTA4H, LAG3, IL12B, CREB1, IL7, IL10RA, LTB4R, ALOX12, JAK1, LRP1, TNFRSF1B, PPARG, IL2RA, GAPDH, CD109, CX3CR1, JAK3, CSF3R, IL36B, SUMO1, CEBPB, FGFR3, RPS6KA5, EPHA1, PLA2G4A, CRP, TYROBP, SLC1A3, PAFAH2, MAPK1, IL13RA1, SOD1, ABCA1, NKAP, SORL1, CD33, CXCL1, IL9R, UGT1A1, IL17A, PDGFRB, IL2RB, IL18, IL33R, NLRP2, MAPK3, FAS, IL25, ROCK2, IL1A, IRAK4, IL36RN, IL27, FKBP5, SERPINA3, S100B, MAP1LC3A, IL10, PDGFRA, ICAM1, MFGE8, IL12A, TLR4, IL23R, STAT3, NOS2, IL36A, TNFRSF1A, C5AR2, CSF1, IL1RN, BDKRB1, BCL3, IL6, MOG, CD14, IL21, TANK, CSF1R, TNIP3, IL1B, TGFA, SELE, IL4R, IL12RB1, GGTA1, IL18BP, IL2, IL16, TNF, ALOX5, IL32, TRAF2, ALOX15, IL18R1, SQSTM1, GFAP, MAPK11, IL1R2, NLRP3, ALOX5AP, TRAF5, MAPK8, SUMO3, SMAD7, STAT6, IL2RG, STAT5B

Column: 41598_2024_65248_MOESM2_ESM.xlsx-C_-_TCX_Significant_Genes-C_-_List_of_overall_genes_significantly_altered_in_the_TCX_of_AD_vs_non-AD_individuals
Genes (38): S100B, CSF1, PBXIP1, S100A10, IL1R2, IRAK1, CLU, GFAP, EMP1, FADD, JAK2, IL1R1, CCR2, NFKB1, STAT3, ALDH1L1, CX3CR1, SERPING1, CD109, PDGFRB, MAP1LC3A, IL18RAP, FKBP5, NFKBIA, CHUK, RFX4, CD2AP, TRAF6, TANK, TLR4, CREBBP, IL2RG, JAK1, ABCA1, STAT6, TNFRSF1A, MYD88, IL15

Column: 41598_2024_65248_MOESM2_ESM.xlsx-H_-_Significant_Genes_Males-H_-_List_of_genes_significantly_altered_in_the_TCX_of_male_AD_vs_non-AD_individuals
Genes (7): EMP1, RFX4, STAT3, CHUK, NFKBIA, IRAK1, CLU

Column: 41598_2024_65248_MOESM2_ESM.xlsx-I_-_Significant_Genes_Females-I_-_List_of_genes_significantly_altered_in_the_TCX_of_female_AD_vs_non-AD_individuals
Genes (21): TLR4, MAPK14, IL1R1, CREB1, S100B, STAT3, TRAF6, STAT5B, CLU, IRAK1, JAK1, FADD, FKBP5, CD109, CREBBP, NFKB1, JAK2, CHUK, NFKBIA, MAP1LC3A, CD2AP
